Paper: PMC13737904
Source: Rummagene, which extracts columns of genes from supplementary tables. Genes are given as human symbols even where the study used another organism, and not in the table's order.

Column: 13287_2026_5226_MOESM1_ESM.docx-0-Target_Gene
Genes (6): ACAN, COL2A1, SIRT1, SMAD2, SMAD3, SOX9
